Paper: PMC6774271
Gene lists read by software from the paper's tables and supplementary files (Rummagene). Names were converted to human gene symbols, whatever the organism studied; row order is not kept.

Column: fgene-10-00828.nxml--Protein-coding_RNA
Caption: interaction among 8 pairs of lncRNA–miRNA and 15 pairs of miRNA–mRNA ( Figure 3A) (**Table 1**)  Hypergeometric testing and correlation analysis results of ceRNAs networkTHBS2FGFR3DSC2RGS5FBN2KLF12VCANLPAR1ZEB1HGFPTGER4PRKACBADAM17
Genes (13): DSC2 RGS5 HGF LPAR1 ZEB1 THBS2 PTGER4 ADAM17 FGFR3 FBN2 KLF12 PRKACB VCAN
